Paper: PMC3478268
Gene lists read by software from the paper's tables and supplementary files (Rummagene). Names were converted to human gene symbols, whatever the organism studied; row order is not kept.

Column: pone.0047903.pdf-1-Unnamed_1
Genes (17): ATG5 BIRC3 BIRC5 BNIP3 BNIP3L CDKN1A DNAJC4 EPHA2 GADD45B HSF1 HSPA13 HSPA5 PDK1 RAB24 SERPINE1 SOD2 XBP1
